Paper: PMC12178057
Source: Rummagene, which extracts columns of genes from supplementary tables. Genes are given as human symbols even where the study used another organism, and not in the table's order.

Column: 40164_2025_673_MOESM1_ESM.docx-1-Gene
Genes (10): ATM, ATR, BACH1, BRCA1, BRCA2, MUS81, POLD1, RAD51B, RBBP8, UIMC1

Column: 40164_2025_673_MOESM1_ESM.docx-3-Gene
Genes (18): ATM, BACH1, BARD1, BLM, BRCA2, BRCC3, BRIP1, CHEK2, FANCC, FANCM, MUS81, POLD1, RAD51, RAD51B, RAD51D, RAD54L, UIMC1, XRCC2
